Gene lists read by software from the paper's tables and supplementary files (Rummagene). Names were converted to human gene symbols, whatever the organism studied; row order is not kept.

Genes (5): PTGES, PTGES2, PTGES3, PTGS1, PTGS2
Column: 41598_2022_27343_MOESM3_ESM.docx-3-Gene
Caption: and 2.20 (1.16–4.18), p = 0.016 for rs4648268, rs2958155 and rs11300958, respectively. Supplementary Tables **S1**  Supplementary Tables

Paper: PMC9870986
